Paper: PMC3592415
Gene lists read by software from the paper's tables and supplementary files (Rummagene). Names were converted to human gene symbols, whatever the organism studied; row order is not kept.

Column: supp_gks829_nar-02880-met-k-2011-File009.xls-01promoter-Unnamed_8
Caption: Supplementary Data
Genes (742): AADAT ABHD15 ABTB2 ACP1 ADAM12 ADAMTS2 ADAP2 ADAR ADCK2 ADCY2 ADGRA2 ADPRH AFAP1L2 AHDC1 AIG1 AK4 AKIRIN1 ALCAM ALDH1A3 ALDH3A2 ALKAL1 ALPL ALX1 ALX4 AMPD3 ANK1 ANK3 ANKRD33B ANKRD35 ANKRD63 ANO8 ANP32B ANXA11 ANXA3 AP1S3 APBB2 AQP5 ARAP3 ARF3 ARF5 ARHGAP10 ARHGAP18 ARHGAP42 ARHGAP8 ARHGEF10L ARHGEF11 ARHGEF19 ARHGEF25 ARL5C ARL6 ARPC1B ASNS ASS1 ATOH8 ATP8B2 B3GALT4 B3GNT9 B4GALT4 B4GALT6 BACH2 BAHCC1 BAMBI BCAT1 BCL2L11 BEST2 BEST4 BHLHE41 BIRC7 BMPR1B BNC1 BSCL2 C10orf67 C19orf33 C1QL1 C1orf21 C2orf69 C6orf132 C6orf141 CA14 CA9 CABLES1 CACNA1D CACNA1G CACNA2D1 CACNB3 CAMKK1 CASTOR2 CAV1 CBS CBX2 CBX8 CCDC33 CCDC69 CCDC8 CCDC83 CCDC88B CCL26 CCNB1IP1 CCR10 CCSER2 CD2AP CD9 CDC42BPG CDC50B CDCP1 CDHR2 CDK3 CDK5R1 CDS1 CDX1 CELF2 CEP20 CEP85L CERS4 CFAP95 CFD CFTR CH25H CHCHD10 CHD7 CHN1 CHRD CHST3 CIMIP1 CLCF1 CLDN4 CLDN6 CLDN9 CLEC14A CLUL1 CMC1 CNKSR1 CNN2 CNN3 CNOT11 COL18A1 COL21A1 COL23A1 COL24A1 COL2A1 COL9A3 COLGALT2 COMMD3-BMI1 COXFA4L2 CPE CPNE7 CRABP2 CRACR2B CREB5 CRISPLD2 CRYL1 CTBP2 CTPS1 CXCL12 CXXC5 CYB561 DACT1 DAP DCLK1 DDR1 DENR DESI2 DHCR24 DHX32 DIXDC1 DLEU7 DLL1 DLL4 DMPK DNAJB6 DOK1 DPF1 DPH6 DPPA4 DPYSL3 DRD4 DSCC1 DUSP4 EBF4 ECE1 EDIL3 EFNA5 EFNB3 EGR3 EIF3B ELAPOR2 ELF3 ELL2 ELL3 ELMO3 EML2 ENTPD2 ENTPD6 EPCAM EPHB3 EPHX1 EPHX3 ERC1 ESAM ESRP2 ESRRG ETNK2 EXOSC2 F11 F2R F2RL1 FABP5 FABP6 FABP7 FAM124A FAM131C FAM169A FAM177B FARP1 FASLG FBP1 FBXO11 FBXO2 FBXO32 FBXO41 FGF10 FGF11 FGF8 FGFR1 FILIP1L FKBP5 FLNB FLT1 FMN1 FOCAD FOS FOSL1 FOXD4 FOXD4L1 FOXH1 FOXI1 FOXP2 FZR1 GABBR1 GADL1 GAL GAL3ST4 GALNT6 GAREM1 GAREM2 GASK1A GATA2 GATA5 GCNT2 GDF6 GDF7 GDNF GFI1 GFRA1 GIPC2 GJB2 GJC1 GLIPR2 GLTPD2 GMNN GMPR GNAI1 GNAS GNG8 GNPNAT1 GP1BB GPR135 GPRIN2 GRAMD1A GRIA4 GRSF1 GSAP GSN GSTO1 GSX2 GTF2F1 GTF2I H2AC14 H3C12 HAPLN1 HAPLN3 HAPSTR1 HAS3 HDHD3 HES4 HHIPL1 HIC1 HIF3A HLCS HMG20B HMGA1 HNF1B HNRNPA0 HOXA10 HOXA7 HOXB1 HOXB7 HOXC4 HOXC5 HOXC6 HPSE2 HR HSD17B14 HSF4 HTRA4 ID4 IER5L IGFBP1 IL20RA IMPA2 IMPACT INAFM1 INSYN2A IPO8 IQCN IRF7 ISM1 ITGB5 ITGB8 ITPK1 ITPR2 ITPR3 JDP2 JPT1 KCNA3 KCNJ14 KCNJ5 KCNK2 KCNN1 KCNQ4 KCNS3 KCTD1 KDM2A KDR KIF3C KIFC3 KLC3 KLF2 KLRC4 KPNA2 KRT18 KRT19 KRT7 KRT8 KRTCAP3 LAG3 LAMB1 LAMC2 LARGE2 LARP1 LBX1 LBX2 LCN2 LDLRAP1 LEKR1 LGALSL LGR4 LHCGR LHFPL2 LIMCH1 LIMS1 LIPG LMO2 LMO3 LOXL2 LPAR2 LRIG1 LRP8 LRRC34 LRRC4 LRRC8D LRRFIP1 LYN LYPD6B MAB21L2 MACC1 MACF1 MAGI1 MAP1B MAP2K5 MAP6 MAP7 MARVELD1 MARVELD2 MATN3 MBP MCF2L2 MDGA1 MDN1 METTL2B MMP23B MMRN2 MNMIP1 MOB3B MORC2 MOXD1 MPPE1 MPPED2 MRS2 MT1E MT1G MT1H MT1M MTCL1 MTFP1 MTMR11 MTMR12 MTMR7 MUC17 MYCN MYF5 MYO18A MYO6 MYSM1 MYT1L NADK NANOG NARS2 NAV1 NCOA2 NCOR2 NCS1 NECTIN2 NFATC1 NFATC2 NFE2L3 NFIB NFIC NGF NHSL1 NHSL3 NIPAL4 NKAIN4 NKX3-2 NKX6-2 NLGN1 NLGN2 NLRX1 NOCT NODAL NOL3 NPR2 NPR3 NQO1 NR3C2 NRP2 NSD1 NSUN7 NTRK1 NUMBL OPCML ORAI3 OSBPL10 OSBPL11 OSBPL1A OSBPL3 OSGIN2 P2RY2 PADI2 PAG1 PAK1 PALM2AKAP2 PAQR5 PAQR9 PARP8 PAX6 PAX8 PCBD1 PCDHGB6 PCDHGC4 PCNX2 PDE3A PDE4B PDE4C PDIA5 PELI3 PGM1 PGP PHACTR2 PHF14 PIEZO2 PIPOX PITX1 PKMYT1 PKN1 PKNOX2 PKP3 PLCD1 PLCG1 PLCL2 PLEKHB1 PLEKHF2 PLEKHG3 PLIN2 PLPP1 PLPP2 POU2F1 PPDPF PPP1R16B PPP1R36 PPP1R3G PPP1R9A PRDM11 PRDM16 PRDM5 PRDM8 PREX1 PRKCA PRKD1 PRNP PRR5 PRRT1 PRSS8 PRTFDC1 PRTG PSAP PSIP1 PTGFRN PTGIS PTH1R PTPN14 PTPN4 PTPN6 PTPRF PTPRG PTTG1IP PYGM QSER1 QTMAN R3HDM4 RAB25 RAB26 RABGAP1L RAD54B RALGDS RAPGEFL1 RARG RASGRF2 RASL11B RASSF2 RASSF5 RBCK1 RBM24 RBM38 RBM47 RBPMS RBPMS2 RCC2 RCOR3 REEP3 RETREG1 REXO2 RFPL2 RGPD2 RGS10 RGS3 RHBDF2 RHOD RHOH RIF1 RIPK1 RIPOR2 RNF144A RORA RPS6KA1 RPSA RSPH6A RSPO3 RTKN RUNX1T1 RYBP S1PR3 SACK1E SACK1F SALL4 SAMD14 SAV1 SBF2 SCAND3 SCHIP1 SCN4B SCN9A SEL1L3 SEMA4B SEMA6C SERPINB9 SFMBT2 SFN SGCZ SGPP2 SH3BP5 SH3RF2 SHC1 SHC3 SHISA3 SHROOM1 SHROOM3 SIPA1 SIRPA SIX2 SKAP1 SLC16A3 SLC16A5 SLC1A2 SLC25A29 SLC26A2 SLC26A8 SLC29A1 SLC29A4 SLC35F2 SLC39A14 SLC40A1 SLC49A3 SLC4A2 SLC51A SLC66A2 SLC7A11 SLC7A5 SLCO3A1 SLFN12 SLFN12L SLFN13 SLIT2 SMAD3 SMCHD1 SNPH SORBS2 SORT1 SOWAHB SOX10 SOX12 SOX5 SOX9 SPATA13 SPECC1 SPEG SPINT2 SPIRE1 SPMIP3 SPMIP6 SPOCK2 SPON2 SPTBN1 SRRM2 SSC5D SSH3 ST14 STAT4 STEAP2 STK24 STRA6 STX16 SUN1 SUSD1 SYT12 SYTL2 TACC2 TARS1 TBL1XR1 TBR1 TBX1 TBXA2R TCAIM TCEA3 TDRP TERF1 TESMIN TFAP2A THEM4 THRB TIMP4 TJP2 TLE6 TLNRD1 TMC6 TMEFF1 TMEM190 TMEM200B TMEM220 TMEM91 TMEM92 TMEM95 TNFAIP8 TNFRSF10B TNK2 TNS3 TOMM20L TOMM7 TPD52L1 TPM1 TPPP3 TRABD TRAF1 TRAF3IP2 TRH TRIM13 TRIM24 TRIM54 TRIM6 TRPC3 TSLP TSPAN13 TSPAN15 TSPAN5 TSTD1 TTLL12 TUBA1C UAP1L1 UBE2E1 UGP2 UNKL UPP1 UQCRC1 USO1 USP28 USP3 USP48 VAMP8 VANGL2 VPS35L VSIG2 WLS WNT2 WNT2B WNT5B WWC2 XPO7 YAF2 YWHAQ ZBTB44 ZDHHC20 ZFHX3 ZFP36L1 ZNF121 ZNF202 ZNF253 ZNF343 ZNF385A ZNF398 ZNF516 ZNF536 ZNF611
